Paper: PMC5675653
Source: Rummagene, which extracts columns of genes from supplementary tables. Genes are given as human symbols even where the study used another organism, and not in the table's order.

Column: oncotarget-08-87554.nxml--Unnamed_3
Caption: DrugBank was first queried using TMZ as an input, which resulted in the output DB0085**3**  Targets of Temozolomide by STRINGGeneMGMTMRC1ATP9BMSH2MSH3MSH6EXO1MLH1PMS2RAD1RAD9AHUS1NTHL1PARP1PARP2PARP3PNKPPOLLTDGFEN1USP47APEX1APEX2
Genes (23): APEX1 APEX2 ATP9B EXO1 FEN1 HUS1 MGMT MLH1 MRC1 MSH2 MSH3 MSH6 NTHL1 PARP1 PARP2 PARP3 PMS2 PNKP POLL RAD1 RAD9A TDG USP47

Column: oncotarget-08-87554-s002.docx-0-PPI_51_1
Caption: MGMT-related genes using STRING, and a total of 50 target protein interactions were identified (**Supplementary Table 1**)
Genes (50): ACLY ALKBH1 ALKBH2 ALKBH3 APEX1 BICRA BIRC5 BRCA1 BRCA2 CDH1 CDH13 CDKN2A CDKN2B DAP DAPK1 DNMT1 EGFR ERCC1 ERCC2 ESR1 FHIT FLT1 GSTP1 HIC1 HIF1A HRAS IDH1 IFNB1 KRAS MLH1 MSH2 MSH6 NTHL1 OGG1 PMS1 PMS2 PTEN RARB RASSF1 RUNX3 TIMP3 TOP2A TOP2B TP53 TRIP12 XRCC1 XRCC3 ZBTB33 ZBTB38 ZBTB4
